Paper: PMC5483183
Gene lists read by software from the paper's tables and supplementary files (Rummagene). Names were converted to human gene symbols, whatever the organism studied; row order is not kept.

Column: v1.xml-Table_1-Kinase
Genes (25): BRAF, ITK, MET, PTK2, CDK2, GSK3B, NEK2, CSNK2A1, LCK, PLK1, EGFR, KDR, PDPK1, MAP2K1, JAK2, AURKA, TTK, CHEK1, SRC, MAPK14, SYK, CHEK2, MAPK10, PIM1, PRKACA

Column: v1.xml-Table_2-DUD-E
Genes (19): KIT, AKT1, FGFR1, PLK1, PTK2, BRAF, MET, MAPK1, ABL1, AKT2, WEE1, ROCK1, CSF1R, SRC, LCK, CDK2, JAK2, IGF1R, EGFR

Column: v1.xml-Table_2-Symbol; v1.xml-Table_4-Unnamed_0; v1.xml-Table_6-Symbol
Genes (26): PTK2, MAPK14, MAPK1, TGFBR1, EGFR, PLK1, WEE1, BRAF, SRC, MET, MAPK10, AKT1, ABL1, ROCK1, KIT, CDK2, AKT2, MAP2K1, PRKCB, KDR, FGFR1, IGF1R, CSF1R, MAPKAPK2, LCK, JAK2

Column: v1.xml-Table_3-Symbol; v1.xml-Table_5-Unnamed_0; v1.xml-Table_7-Symbol
Genes (20): PRKCE, GSK3A, PHKG1, PRKD3, PDGFRB, PRKCD, LIMK2, PRKCZ, FLT4, PRKACG, PDGFRA, PRKD1, CLK4, MAP3K8, AKT3, RAF1, PRKCG, CHUK, YES1, CDK1

Column: v1.xml-Table_4-Low_Identity_Homology_Model
Genes (25): PRKCA, PKMYT1, MAPKAPK3, MST1R, PTK2B, MAPK8, FYN, MAPK3, CSF1R, ERBB2, ABL2, PLK1, AKT2, CDK5, MAP2K2, ROCK2, JAK3, AKT1, MAPK11, FGFR2, KIT, HCK, BMPR1B, RAF1, INSR

Column: v1.xml-Table_4-Unnamed_10
Genes (23): PRKACA, ABL1, FES, ABL2, PRKCI, MAPK12, MAPK8, EPHA3, BTK, ITK, GRK6, EGFR, TEK, PAK4, RPS6KB1, AURKA, FGFR2, BMX, PDPK1, MAPK14, EPHB4, INSR, MAPK1

Column: v1.xml-Table_5-Low_Identity_Homology_Model
Genes (18): BRAF, KDR, GSK3B, STK26, AKT2, PHKG2, PRKCI, CLK1, PRKCH, CDK2, FLT1, SRC, CHEK2, PRKCA, PRKCQ, LIMK1, PRKACA, IKBKB

Column: v1.xml-Table_5-Unnamed_8
Genes (16): BTK, MET, NEK1, FGFR1, MAPK1, PRKACA, KSR2, RPS6KB1, STK26, CDK2, PDPK1, RPS6KA3, ALK, PTK2, MAPKAPK2, MAPK8
